Paper: PMC10290416
Source: Rummagene, which extracts columns of genes from supplementary tables. Genes are given as human symbols even where the study used another organism, and not in the table's order.

Column: 40478_2023_Article_1605.pdf-10-MMP9
Genes (15): CSPG4 DCDC2 NF1 NPC1 P2RX7 PC PDGFRB PECAM1 POU5F1 S100A1 SMN1 SOX10 SOX2 STIM1 STMN4
